Paper: PMC3991396 (part 1 of 3)
Source: Rummagene, which extracts columns of genes from supplementary tables. Genes are given as human symbols even where the study used another organism, and not in the table's order.

Column: mmc4.xlsx-Table_S3D-Identification_of_publications_associated_with_the_major_hub_genes_using_pubatlas_org
Caption: on mutual information between each gene pair computed from the expression profiles (Figure S4A; **Table S3**)  Table S3. Reverse Engineering of Regulatory Networks by ARACNe and TINGe, Related to Figure 6
Genes (8): ACOT7, DCTPP1, ATIC, RRP15, ACKR3, NME1, GPD1L, FABP5

Column: mmc5.xlsx-Table_S4A-Unnamed_1
Caption: of genes ranked by overall differential expression between human macrophages and DCs (Figures 7A–7C; **Table S4**)  Table S4. Comparison of Murine Macrophage and Dendritic Cell Signature Genes Expression across Human Data Set, Related to Figure 7
Genes (40): GLUL, TLR4, FCGR2A, MR1, LAMP2, SLC48A1, PLD3, CTSD, PLA2G15, ARSG, SQOR, PCYOX1, DRAM2, CTSV, SELENOP, CD164, DOK3, COMT, PLA2G4A, PECR, TLR7, FGD4, ABCA1, FER, FCGR1A, TBXAS1, TMEM273, BLVRB, PLOD1, TOM1, MERTK, TPP1, CAMK1, TCN2, CSF3R, HACD4, NLN, TSPAN14, CD14, MYO7A

Column: mmc5.xlsx-Table_S4A-Unnamed_4
Genes (42): HACD4, DRAM2, FCGR2A, SQOR, PECR, AKR1B10, PON3, TCN2, AGMO, TSPAN14, COMT, TLR4, PLD3, PLA2G4A, MERTK, MYO7A, CSF3R, CD164, PLA2G15, ARSG, CAMK1, TOM1, ABCA1, TPP1, FGD4, BLVRB, DOK3, NLN, PLOD1, CTSD, CTSL, CD14, TMEM273, PCYOX1, TBXAS1, FER, TLR7, MR1, LAMP2, GLUL, FCGR1A, SELENOP

Column: mmc5.xlsx-Table_S4A-Unnamed_5
Genes (43): TSPAN14, TLR4, MYO7A, FCGR1A, SELENOP, CTSD, LAMP2, TOM1, COMT, SQOR, CSF3R, FER, TLR7, PLD3, MERTK, MR1, CD14, BLVRB, FGD4, DRAM2, CTSV, PON3, TMEM273, PLA2G4A, ARSG, NLN, SLC48A1, TPP1, ABCA1, FCGR2A, HACD4, AGMO, PLOD1, PECR, PCYOX1, CAMK1, TBXAS1, AKR1B10, PLA2G15, DOK3, GLUL, TCN2, CD164

Column: mmc5.xlsx-Table_S4A-Unnamed_10
Genes (42): TLR7, PECR, AKR1B10, FCGR1A, CTSV, MYO7A, MR1, CD164, SELENOP, CD14, TOM1, PLOD1, LAMP2, TBXAS1, TMEM273, DRAM2, TPP1, PLD3, TCN2, PCYOX1, TSPAN14, AGMO, FER, BLVRB, HACD4, COMT, FCGR2A, ABCA1, DOK3, CTSD, CSF3R, SLC48A1, ARSG, PON3, MERTK, GLUL, PLA2G4A, FGD4, CAMK1, TLR4, NLN, PLA2G15

Column: mmc5.xlsx-Table_S4B-Unnamed_1
Genes (35): P2RY10, TBC1D8, HLA-DRB1, KIT, SPINT2, CBFA2T3, CCR7, RAB30, BCL11A, PSTPIP1, DPP4, RUNX3, BRI3BP, JAK2, GPR82, ZBTB46, CNN2, HLA-DQB2, ASS1, NAPSA, SEPTIN6, KMO, FLT3, JAML, HLA-DMB, CIITA, SLAMF7, ANPEP, FGL2, GPR132, GPR68, TRAF1, ADGRG5, HLA-B, ADAM19

Column: mmc5.xlsx-Table_S4B-Unnamed_4; mmc5.xlsx-Table_S4B-Unnamed_5
Genes (41): SPINT2, NAPSA, DPP4, HLA-DQB2, HLA-B, JAK2, PSTPIP1, BCL11A, CCR7, ASS1, SEPTIN6, ANPEP, P2RY10, HLA-DRB1, GPR82, AP1S3, CBFA2T3, TBC1D8, ADGRG5, BRI3BP, NECTIN1, ADAM19, HAAO, ZBTB46, HMGN3, GPR132, CNN2, KIT, GPR68, RAB30, FLT3, KMO, HLA-DMB, SLAMF7, HLA-DQA1, FGL2, TRAF1, BTLA, RUNX3, JAML, CIITA

Column: mmc5.xlsx-Table_S4B-Unnamed_10
Genes (37): GPR68, KIT, BTLA, CBFA2T3, TBC1D8, NAPSA, JAML, BCL11A, ANPEP, ASS1, CNN2, KMO, RAB30, NECTIN1, ADGRG5, DPP4, SEPTIN6, FGL2, ADAM19, SLAMF7, JAK2, SPINT2, GPR132, TRAF1, CIITA, HAAO, P2RY10, PSTPIP1, HMGN3, AP1S3, FLT3, ZBTB46, RUNX3, BRI3BP, CCR7, GPR82, HLA-DQB2

Column: mmc5.xlsx-Table_S4C-Fold_changes_and_mean_log2-expression_values_of_Mφ_signature_genes_comparing_endpoint_samples_of_each_single_Mφ_condition_against_all_DC_endpoint_samples; mmc5.xlsx-Table_S4E-Fold_changes_and_mean_log2-expression_values_of_Mφ_core_signature_genes_comparing_endpoint_samples_of_each_single_Mφ_condition_against_mature_DC_endpoint_samples
Genes (39): ARSG, BLVRB, TCN2, FER, CSF3R, CAMK1, SQOR, MYO7A, CTSV, PLA2G15, TLR7, GLUL, ABCA1, TSPAN14, PLA2G4A, TPP1, COMT, CTSD, MERTK, TLR4, CD14, LAMP2, PLD3, TOM1, TMEM273, FCGR2A, PLOD1, NLN, TBXAS1, FGD4, SELENOP, MR1, DRAM2, PCYOX1, HACD4, DOK3, FCGR1A, PECR, CD164

Column: mmc5.xlsx-Table_S4D-Fold_changes_and_mean_log2-expression_values_of_DC_signature_genes_comparing_all_DC_endpoint_samples_against_endpoint_samples_of_each_single_Mφ_condition; mmc5.xlsx-Table_S4F-Fold_changes_and_mean_log2-expression_values_of_DC_core_signature_genes_comparing_mature_DC_endpoint_samples_against_endpoint_samples_of_each_single_Mφ_condition
Genes (34): JAML, KMO, ADGRG5, TBC1D8, HLA-DRB1, ZBTB46, GPR68, RUNX3, ANPEP, KIT, GPR82, CNN2, ADAM19, CIITA, HLA-DMB, DPP4, BRI3BP, CCR7, ASS1, P2RY10, JAK2, FGL2, HLA-B, SLAMF7, TRAF1, NAPSA, BCL11A, RAB30, CBFA2T3, HLA-DQB2, GPR132, SPINT2, PSTPIP1, FLT3

Column: mmc3.xlsx-Table_S2B-Unnamed_1
Caption: The resulting ME-to-condition correlation was then visualized as a heatmap (Figure 3B, summarized in **Tables S2**)  Table S2. 49 Modules Identified from WGCNA, Related to Figure 3
Genes (96): DYNC1LI2, RELCH, GYS1, TMEM33, RBM7, NUP54, KLHL20, NAP1L4, MEX3C, SCAF11, ABHD17B, RIF1, RAB11FIP3, SLC71A2, ZRANB2, ALDOA, PGAM1, USP16, RAB35, CSNK2A1, SAR1B, TRMT112, SLC35A3, USP22, ZNF800, ZNF529, GPN2, THAP1, TECR, STX10, POLD3, RNASEH2B, PCNP, WASF2, GTF2I, TBCD, PJA1, RAB18, PQBP1, PRMT2, COIL, PDCD10, BICRA, WBP4, GAPDH, RHOG, RINT1, KCTD2, TAGLN2, TDG, POLE, SLC35F5, SH2D5, MBD2, SPTLC1, SEC24D, MOB4, NRAS, KPNA4, VPS4B, PGAM4, THOC5, MEN1, SLC13A3, XPR1, RBM25, UBA6, MGAT2, HSCB, STARD5, SLK, XPOT, TELO2, TMED2, SPINT1, NTMT1, PGK1, ST13, TMED7, PRKAG1, USP1, ZFYVE19, MAPK6, SPCS3, TPI1, PDE12, RALBP1, PGLS, TMEM39B, RTN2, MRPL28, CWF19L1, PIH1D1, ZFR, USP15, TIGD7

Column: mmc3.xlsx-Table_S2B-Unnamed_2
Caption: The resulting ME-to-condition correlation was then visualized as a heatmap (Figure 3B, summarized in **Tables S2**)  Table S2. 49 Modules Identified from WGCNA, Related to Figure 3
Genes (75): SUMO2, SMAD5, KPNA2, MRC1, MRPS31, MORF4L2, POLG, SPG21, ILF3, SMS, ZNF721, ZFAND6, TSNAX, OPN3, NVL, MDFIC, LUC7L3, ROCK1, RNFT1, ACLY, CIAO1, GFM2, KRTCAP2, GNAQ, DSCAM, SRP14, XRN2, SENP6, REXO1, ZNF701, LBR, ARMC8, WAPL, GATAD1, BRD7, GPHRB, TIGD7, RP9, GNG10, SNRNP40, UBXN10, TMED10, PLEKHF2, NDUFA3, CNBP, DNAJC7, TUBA1C, SLC25A24, ADAM10, ARPC1B, ECD, POLR2J3, RP2, PSMC4, PEX26, NOL12, NEMF, ARPC3, ALYREF, NUCKS1, ACP1, ZNF260, CCNC, GPHRA, DHX9, AP1G1, APIP, ZMYM1, BECN1, POT1, FIZ1, ADAM9, YME1L1, ATP2C1, STT3B

Column: mmc3.xlsx-Table_S2B-Unnamed_3
Caption: The resulting ME-to-condition correlation was then visualized as a heatmap (Figure 3B, summarized in **Tables S2**)  Table S2. 49 Modules Identified from WGCNA, Related to Figure 3
Genes (503): SCAMP2, MAPRE3, LENG8, PIGO, APP, VPS52, RIN3, INTS6, GPR137B, SCML1, TUBGCP2, MRPL28, FBXL15, ZFR, STYXL1, OGDH, ZNF25, ARF3, SURF1, LMF2, PLEC, ATXN2L, HERPUD2, TRMT112, LTBR, MAP3K11, AUP1, GPAA1, LTBP3, GHDC, C1QB, GDI1, IDUA, CLPTM1, FAF2, CDK11B, USP1, L3MBTL2, TIPARP, GTF3C1, CRIPT, GNA13, PKN1, GNA11, MTHFD2L, TICAM1, CMTR2, PRRC2A, DDX41, SULT1A3, APH1A, GAS2L1, LARP1B, MAF1, DDX23, SNX14, PCNX3, EIF3A, ERGIC3, MIIP, RALY, GLYCTK, GORASP1, ABRAXAS2, BLOC1S1, NFX1, FASTKD5, ZRANB2, MTMR9, RFXANK, USP16, PRKAB2, OSBP, ATN1, TGS1, NAA60, MRPL2, YIPF5, SPTLC1, UCP2, JOSD2, ACIN1, CGGBP1, ACY1, SRSF11, TUSC2, FCER1G, OS9, DYNC1H1, PLXNB2, STIM1, AGPAT3, WDR45B, MED12, THUMPD1, DGUOK, SBNO2, ID2, PTPN23, TMEM109, FBXO28, PKM, UNC13D, CD37, C1QA, TENT2, RAB43, PYCR2, CTNNBL1, ADNP2, EDC3, RAVER1, SF3A2, CNOT3, AAMP, PTPN11, USP38, RETREG1, FEM1C, VPS18, MGRN1, ZNF444, SH2B1, ARHGEF11, NUP54, C1QC, VPS33B, CORO7, TRAK1, TSTD2, TRAPPC12, WASF2, PYM1, RNF5, RPRD2, TIPE2, ELOF1, STUB1, OGFR, WDR44, PPDPF, USF2, BCL7C, UBALD1, SHC1, FIP1L1, POLR2B, UBA1, SMARCD2, GNB2, ARRB1, STK35, TBC1D10B, NCOR2, UCKL1, SYAP1, PHAX, SFXN1, TYROBP, DENND6A, PITPNM1, SCYL1, GTF2F1, FMNL1, DNM2, MAN2B1, ARIH1, MRFAP1, FUBP3, NRROS, WDR81, MALT1, FBXL3, PLPPR2, CHM, PHKG2, PIH1D1, POLR3F, IFFO1, NDUFV1, PPP6R1, PKD1, TAPBP, RBM23, SLC25A1, IL17RA, DCUN1D4, SEC62, RNF38, ATP6V0D1, RTN2, NPHP4, UQCRC1, ITCH, DPP9, B3GAT3, RINT1, KCTD2, ETF1, MAN2C1, INO80E, DR1, GPX1, CUEDC2, TMEM156, SLTM, DAXX, CTSA, MAD1L1, BUD31, MCOLN1, PTMS, FAM53B, KCTD9, SPI1, ATF2, VPS26A, RANBP10, VAMP7, TMEM209, ZNF800, VPS4A, DCAF15, NDEL1, STRBP, PPP4R3B, XAB2, SLC29A1, SKP1, PCGF1, NCOR1, PCIF1, PNKP, CCDC97, NABP1, APEX2, MYO1F, DUSP2, TMEM39B, ACAA1, TMUB1, ADAT3, TOPBP1, YEATS4, KLHDC2, GOLGA4, NIPA1, SHKBP1, PGLS, RSBN1L, BCLAF1, BSG, ACAD11, ATP2B1, NFIL3, RETSAT, TSC22D4, SYMPK, PHC2, ACTN4, PABPN1, MED10, RAB5C, MED24, CAPNS1, RBM25, AP2M1, ITPRID2, MAP2K2, MORF4L1, IKZF5, PQBP1, SNIP1, ANKRD13C, VAMP2, PAPOLA, SH3BP1, MEX3C, RAB2A, POLD3, LRP1, ABCF3, NCKAP5L, NEU1, NRP2, ABCD1, VPS4B, IRF3, HACL1, TRIM28, PYGB, TECR, ZNF106, TMEM123, GPS2, MAT2B, TRA2B, DHRS4L2, HNRNPH3, ACTR6, ALG11, RAB18, MID1IP1, PSD3, CHMP2B, PIP4P1, BMPR1A, PACS1, SCAND1, GPATCH3, VPS37B, RGS1, ADNP, BCL2L1, ACAP2, UAP1L1, ANKRD17, PPP2R5D, TMEM134, KCTD13, KLHL7, IPO9, GLUL, ARRB2, CSK, SETD1A, DGKA, ZBTB33, KPNA3, BIRC6, ATG9A, BLOC1S4, ARF5, DLGAP4, IRF2, RYK, PCID2, ENTPD6, PNPLA2, UBE4A, CDC42BPB, RAD23B, KDM2B, SYNJ1, SUPT6H, PTS, RREB1, ORAI1, NOSIP, SLK, HLA-DRB4, CSNK1G1, TAF4, CORO1B, CPEB2, SLC35A3, TLK1, HNRNPL, RNF19A, CTDNEP1, USP48, ZNF692, LRPAP1, HNRNPC, COPE, YWHAE, SIRT7, ARL6IP4, CUL5, ZNF646, BABAM2, STAT3, HS1BP3, FAM234A, EMC6, NDUFS1, ALKBH7, ZDHHC12, SHISA5, SASS6, WBP4, DGCR2, TTC32, BAX, ARHGAP21, ZNF512, DCTN5, CEP57, GRB2, PGRMC2, IMPA1, PRDX5, SH3TC1, STXBP2, COMMD4, ABHD12, SREK1, GPR108, UBLCP1, MORC2, TLE3, APLP2, BRWD1, ZFAND2A, PREX1, CAND1, ABHD16A, LYPLA2, TMEM106B, PURB, CDK7, CLEC11A, UBA6, CGRRF1, ATP11B, RFWD3, ZNF687, PHF12, USP10, RNPC3, OSBPL8, TRAF7, KPNA6, MATR3, RETREG2, CYBA, CHMP1A, UBE2Q2, TLE5, HNRNPK, LCP2, ARHGEF1, NUP107, USP6NL, COPS8, CCDC91, RAB5A, ARAP2, ATXN7L3, PGAP6, FAM3A, DYNLRB1, TMEM184B, MAP1S, RNH1, DHRS4, ZNF385A, CAPRIN1, GPSM3, DYNLT2B, CALCOCO1, AP1G2, AGPAT1, TAOK2, TMEM219, NSUN5, ZNF706, RNF40, GATAD2B, MGAT4B, PCNP, STX10, FURIN, MCRIP1, UNC45A, PRKRA, DNAJC17, VPS72, TRPC4AP, GOLGA1, STRN4, CHD7, INTS4, SPAG9, NUDCD3, PPP1CA, PIP5K1C, TSC2, TMEM94, MARK2, POC1B, RNF31, GBA1, PACS2, KPNA4, RIF1, MLF2, LIX1L, ZFPM1, AGRN, TFPT, POLE, CCL4L1, GTF3C5, MAEA, IDH3G, ATP13A2, UBR4, GNAI2, ARSA, CBLL1, ZNF580, RDH14

Column: mmc3.xlsx-Table_S2B-Unnamed_4
Caption: The resulting ME-to-condition correlation was then visualized as a heatmap (Figure 3B, summarized in **Tables S2**)  Table S2. 49 Modules Identified from WGCNA, Related to Figure 3
Genes (66): KYAT3, PLEKHO2, TXNL1, AGPAT2, ZNF277, B4GALT7, DNAJC27, ENG, CLIC1, ANPEP, CLPTM1L, SMARCB1, SSNA1, MYD88, RPUSD1, ACADS, TSR2, DNAJA2, CAMLG, MSN, MVP, RBM15, PJA2, DPP3, KDM3A, MTSS1, ZBTB25, PPP1R12C, CNPY2, PNPLA6, COLGALT1, DOK3, PDZD8, DAPK1, RAI1, ZCCHC7, RSL24D1, LAPTM5, NCOA5, EFTUD2, ASB3, STK24, SLC2A3, ADCK5, SHARPIN, PPARD, SNRNP35, USP5, EMP3, GALNT10, ALDH16A1, TMEM176B, MTOR, OXR1, RIOK3, ABCF2, BTAF1, MPDU1, CTSO, LEPR, RBM42, SCAMP1, ARHGDIA, FOXJ3, GTF2H4, PMF1

Column: mmc3.xlsx-Table_S2B-Unnamed_5
Caption: The resulting ME-to-condition correlation was then visualized as a heatmap (Figure 3B, summarized in **Tables S2**)  Table S2. 49 Modules Identified from WGCNA, Related to Figure 3
Genes (104): CDC34, SPAST, PSMD4, NOMO2, OSBPL9, SDF4, SDCCAG8, SMARCA2, ARHGEF10L, ELF2, SRRM1, HM13, PDPK1, SSR2, TCIRG1, SH3BGRL, MTPN, PTPN6, PARP4, EIF6, GBF1, ATP6V0B, DENND4A, RAD23A, NRBP1, FBXO21, PMPCB, ARMC1, TMEM63A, VPS25, DNAJC5, RPS19BP1, CLDN14, CILK1, SLC2A11, MIGA2, IWS1, ZNF16, SH3BP5L, SRXN1, SNAP23, GRK6, BET1L, TOLLIP, RPAP1, PSMB2, TTLL4, FCHSD2, MED15, TYW1, NME6, PTPN4, KDM1A, SNUPN, PBX2, NOMO1, VAC14, MAP3K20, MLX, MOGS, EPS15, UBE2E1, NIN, NFYC, CNOT8, FKBP15, POLD4, KEAP1, HMGB1, ARL6IP5, PEX14, PTEN, PPP2R2B, MBNL1, CCP110, TXNDC11, SGTA, GOSR1, SURF4, NRDC, LARP7, WDR37, MRAS, RNF41, C2CD2L, PSMD3, UBR5, CHD6, SUN1, TBL2, SFMBT1, ST6GALNAC6, TGOLN2, ADRM1, PIP4P2, KAT5, CAPG, ERLIN2, TOPORS, UBTD1, NKIRAS1, PISD, TCTA, TWF2

Column: mmc3.xlsx-Table_S2B-Unnamed_6
Caption: The resulting ME-to-condition correlation was then visualized as a heatmap (Figure 3B, summarized in **Tables S2**)  Table S2. 49 Modules Identified from WGCNA, Related to Figure 3
Genes (124): NABP2, NUDT22, TIMM44, MAPKAP1, PA2G4, SLC49A3, ZNF548, HK3, G6PC3, LEO1, PARVB, ARID1A, DEAF1, PRPF31, QRICH1, MRPL4, TTLL12, FNBP1, SNRNP27, STAM, SLC35A4, PPM1D, PCK2, GART, DHX30, LGALS9, POLRMT, PTBP3, M6PR, LYSMD4, ZPR1, B3GALT6, MRPL54, HNRNPD, PPP6C, FAM53C, ANKRD54, INTS11, BAK1, ARGLU1, CAPN15, CCT3, MFN2, ZNF821, PHF14, EIF5A, TRIM47, PRPSAP2, SAP30L, TP53RK, SLC9A7, HYAL2, HTR2A, HMGA1, WDR5, DMAC2, FOXN2, ZFP91, RCC1L, SRSF5, NUP93, AHSA1, FLII, LAGE3, FBXO11, TBL3, NELFCD, MTMR6, MRPL38, EXOSC5, PRMT1, IFT122, DCAF1, SARAF, TSR1, STIP1, CHSY1, RBM38, DPM2, FGFR1OP2, PIK3CA, FHIP2A, RUVBL2, SELENON, LSM12, ASB7, UTP14A, CD84, BANF1, SCYL2, AK2, SNRK, ANG, TRAP1, CLPP, RNASE4, NDUFS8, ACO2, PTDSS1, CAD, SACM1L, LIMK1, ESRRA, NOMO3, UBTF, ULK3, MCRIP2, HSP90AB1, KBTBD11, RBM22, ICE1, HOOK3, COQ9, HSD17B11, PPP1R12A, KANSL1, PSMD5, SH3BGRL3, LAPTM4A, EIF2B4, SLC39A4, ZSWIM6, FARSA, DDX19A

Column: mmc3.xlsx-Table_S2B-Unnamed_7
Caption: The resulting ME-to-condition correlation was then visualized as a heatmap (Figure 3B, summarized in **Tables S2**)  Table S2. 49 Modules Identified from WGCNA, Related to Figure 3
Genes (73): ITGAE, PGM1, TRIM22, CCL8, IFITM1, RSAD2, IFITM2, IFIT1, HERC6, OAS3, IRF7, TRIM26, OASL, TRIM21, NGRN, PARP12, HELZ2, IFI35, DHX58, DDX60, DNAJA1, OAS2, CMPK2, MX2, RAB8A, SH3PXD2A, NCOA7, RPL10L, ISG15, SP110, SIGLEC1, IFIT2, RTP4, LGALS3BP, PARP9, NT5C3A, IFIT3, IFI27, DTX3L, IFIH1, IRF9, HERC5, EPSTI1, SAMD9L, ANO6, XAF1, RNF213, IFI44, TRIM5, TXNDC12, MX1, FBXW11, DYSF, STAT1, TOR1B, LAP3, TNFSF13B, MAFA, IFITM3, IFIT5, GLTP, OAS1, EIF2AK2, GCNT2, MID1, RIGI, GMPR, LY6E, CERK, SAMD9, PHF11, SCO2, IFI6

Column: mmc3.xlsx-Table_S2B-Unnamed_8
Caption: The resulting ME-to-condition correlation was then visualized as a heatmap (Figure 3B, summarized in **Tables S2**)  Table S2. 49 Modules Identified from WGCNA, Related to Figure 3
Genes (91): PSMB10, AIM2, GBP4, IL27, PRPF3, ETV7, MIA3, HFE, PML, TMEM140, LRRCC1, PLAAT4, VAMP5, ADAR, ORC3, JAK2, PSMB8, OAT, PSMB9, CXCL9, ALPK1, STAT2, BATF2, CALHM6, NMI, APOBEC3A, SP100, VPS36, NLRC5, SERPING1, SLC15A4, AATF, TUT1, TAP2, TRAFD1, HLA-F, DCAF6, MFAP1, TNFSF10, PLEKHA7, BTN3A1, KCNJ2, TRANK1, PAXIP1, TIFA, ZNF668, TM9SF2, CLDN7, CFB, HLA-A, NFIX, HLA-E, WARS1, RBCK1, SERPINI1, OSCAR, DYNLT1, MOV10, SELENOT, GBP5, BTN3A2, SLC6A12, HLA-G, SRRT, SP140, CXCL10, ITGAL, APOL3, SLAMF7, HAPLN3, APOL2, GBP1, CXCL11, MDK, TAP1, UBD, NUP50, MR1, GBP2, PARP14, APOL6, ELF4, BTN3A3, ZDHHC8, IL37, HLA-C, UBE2L6, ANKRD22, TM9SF3, HLA-B, USP9X

Column: mmc3.xlsx-Table_S2B-Unnamed_9
Caption: The resulting ME-to-condition correlation was then visualized as a heatmap (Figure 3B, summarized in **Tables S2**)  Table S2. 49 Modules Identified from WGCNA, Related to Figure 3
Genes (75): ZNF598, SRF, H3-3A, CEBPG, PSAT1, MIDN, BNIP2, JMJD1C, GNG2, GPR183, ZNF511, RNPS1, MTHFD2, TNFSF14, FBXO33, CSF1, BCL2L13, DEGS1, SUGP2, ADM2, AXIN1, RTL8A, SLC1A5, PPME1, DAG1, CD300C, ITGA5, COL22A1, RASSF2, GALNT11, SERPINH1, AARS1, DNAJB1, SLC28A3, UBE2E3, AHCYL1, MAP3K8, HSPA1A, EHD4, WDFY1, SORL1, CEMIP2, ASNS, YARS1, TRIB3, SATB1, CPNE6, EBAG9, COMMD7, CRABP2, GM2A, HEBP2, TARS1, CARS1, CBX1, LARP1, SPTAN1, RNMT, SLC30A3, CPNE8, CAMP, UBE4B, PHGDH, VWA8, RHBDD1, TSPAN9, SLCO4A1, SLC44A2, HDAC1, CNKSR3, DKK2, SLC25A44, SERPINE1, HSPA1B, CLCNKA

Column: mmc3.xlsx-Table_S2B-Unnamed_10
Caption: The resulting ME-to-condition correlation was then visualized as a heatmap (Figure 3B, summarized in **Tables S2**)  Table S2. 49 Modules Identified from WGCNA, Related to Figure 3
Genes (127): MRPS21, CNEP1R1, NME1-NME2, CUL4B, NDUFA12, RPL37A, RPS18, RPS4X, TMEM50A, RPS11, NMT2, COX7C, CLNS1A, SLC35B3, RPS14, ZC3H18, RPS3, DDT, SGK3, NOAZFP, STN1, MDP1, SMU1, ATP5MC2, UTP14C, MRPS24, NSA2, FAM114A2, PRDX2, RPSA, RPL24, EIF3L, ABHD6, ITGB1, TMEM138, PAIP1, RPS2, DPP8, ACTR1B, MED4, SPRYD3, TMEM59, MICU2, RRAGA, CHEK2, MRPL11, FOLH1, AGBL5, RPL4, RPS6, ATF6, RPS5, E2F3, STOX2, ZC3H14, NHLRC2, FAU, RPLP1, RPL8, ATP5PO, EIF3F, BTF3, RPL36, NGDN, RPS25, UQCRH, EEF1A1, TIMM17B, EIF3D, SDHA, TCF3, FTL, RPS6KA5, RAB11FIP2, SLC25A38, VIRMA, EEF1G, MAP7D1, PRDM4, AGO3, UBE2I, SERGEF, PDE6D, NT5C2, RPS12, GPI, RPL19, EIF4B, TDRD7, TMEM18, SLC25A26, RPL30, RPL27A, TRAPPC6B, SCNM1, DAP3, DPM3, RPL13A, LYRM4, ISY1, HSD17B8, ZSCAN32, SETD1B, RPL27, DYM, PPIE, BCL7B, RPL12, ZNF518B, YBX3, THYN1, GPATCH2, PPP2R5C, RPLP0, RAB33B, TTPAL, ELMOD2, RPL9, EIF3M, NELFE, TMEM87A, RPS9, RPL36AL, GIT2, SIPA1L2, COX5B, ZNF75D

Column: mmc3.xlsx-Table_S2B-Unnamed_11
Caption: The resulting ME-to-condition correlation was then visualized as a heatmap (Figure 3B, summarized in **Tables S2**)  Table S2. 49 Modules Identified from WGCNA, Related to Figure 3
Genes (165): CEP63, CYB561, RPL17, IKZF1, P2RY13, ATOSB, PAX7, HAUS4, RPL13, ATP23, OXA1L, RANBP9, ACOT9, HIGD2A, COMMD6, RPL18, STARD8, POLR1D, MED14, RPL6, NKIRAS2, DUSP28, RPL11, AMY2B, RPS28, RNF123, AP5Z1, RPS19, TPM4, RPUSD4, MYO1C, USF1, IGF2BP2, PKP4, FBXW2, CDC16, PLA2G7, RPS15A, C5, ZNF33A, PHF19, RILPL1, STAM2, EIF3E, IL7R, FAM117B, NONO, RPL7, RPL41, PABPC4, RPL18A, CCDC15, PTPN9, ZBTB7B, RRAS2, EIF6, SH2B3, DDA1, PELI3, RPL7A, RPS27, HNRNPH2, RPLP2, UBA52, PPP1R3F, RIPK3, HNRNPC, EEF2, DYNC2I1, RPS29, RPS13, CPSF1, NSA2, TM9SF1, KYAT1, RPL15, DNAI2, RPL35A, GSTCD, RPL3, INTS10, TAGAP, GRIN1, TOMM20, MRPL10, RPS27A, RPL22, RACK1, RPS24, ING2, RPS15, EIF2AK1, TIMM22, CPAP, SHTN1, SUMF2, RNASET2, CRYBB2, RPL31, DCDC1, ALDH9A1, ABHD14B, GMPR2, CCDC25, RABL2B, RAB22A, MTR, RPL21, PSENEN, SLC4A7, COX4I1, SCMH1, REV3L, DENND6B, ENTREP3, LRP10, EEF1B2, EDEM2, CYB5D2, LGTN, IDS, ABCB7, RPL35, EIF3H, AMY2A, CCNB1IP1, RPL5, CTSL, ABCC1, RGS10, RPS10, RPL38, PNN, TRERF1, NDUFS7, RPS20, ZNF513, EIF2S3, RPL23, TMEM42, ZNF707, RPL39, ABHD4, ZNF586, AKTIP, NACA, SELENOW, MON1B, RPL32, RPS17, SNX19, ZC3HAV1, GTPBP6, MKKS, RPS3A, POLR1E, COG2, TOMM7, RWDD1, CYB561A3, RPS16, FAHD2B, CCNG1, ITGA3, FXYD5

Column: mmc3.xlsx-Table_S2B-Unnamed_12
Caption: The resulting ME-to-condition correlation was then visualized as a heatmap (Figure 3B, summarized in **Tables S2**)  Table S2. 49 Modules Identified from WGCNA, Related to Figure 3
Genes (98): CSNK2B, MTCP1, CST6, VPS54, PALS1, WFS1, MLST8, PITX1, PFKP, ANXA11, CCND2, PMP22, HECW2, ECPAS, ROBO3, TFDP1, RSL1D1, TRIM44, TRIP6, ZNF146, SHMT2, CLYBL, NTAQ1, TMEM50B, BRPF3, RASAL2, CDS1, IFT88, FBXO32, FBXO31, ADGRE1, SPECC1L, NIBAN1, LILRB2, ITGB1BP1, EEA1, ST3GAL5, SEC11A, TMBIM4, FPR1, S100A13, CAVIN1, SLC12A8, AKR1B1, THBD, TRPM2, MRPL44, TACC1, COL9A2, CYP2R1, HSPB1, EIF4G3, MS4A7, FRG1, TBC1D16, ST13, NEMP1, PLAC8, DAZAP2, KCNMB3, RHBDF1, WDR41, BCOR, LDLRAP1, FAIM2, PEX2, UBE2E2, ADO, LILRA5, DERL2, LRRC8A, CFDP1, ACTN1, PPARGC1B, SMARCC1, PRKAA1, SORT1, STXBP5, SHB, CD93, SYPL1, AVPI1, DSC2, ZNF33B, EGR2, ANKRD37, GPT2, TSKU, BAZ2B, VIM, PEX19, PPP1R13B, GTF2F2, ITGAM, ADA, TTC3, ANGPTL6, CRLF3

Column: mmc3.xlsx-Table_S2B-Unnamed_13
Caption: The resulting ME-to-condition correlation was then visualized as a heatmap (Figure 3B, summarized in **Tables S2**)  Table S2. 49 Modules Identified from WGCNA, Related to Figure 3
Genes (379): MRPS22, CRK, NAP1L1, TPRA1, IER3, LEPROT, NIF3L1, AFG3L2, CES2, TCERG1, RNF138, SSH1, RASA2, HPS5, MED22, COQ3, HIRIP3, COMTD1, TNFRSF8, MYOM2, MRM3, MS4A14, MAFG, UQCRFS1, RER1, NAALADL1, GRINA, MRPS25, TUT4, GNA15, CHKB, AGPAT4, GALM, CIAO2A, UPF1, AGA, CISD1, DEF8, MOB3C, TBX3, VNN2, ZBTB40, SRSF8, SELENOO, MPC1, SYNJ2, TTC14, ECI2, ERMAP, LIAS, LYPLAL1, FAM162A, RIC8A, GGCT, SEC22B, NQO2, TMEM185A, PCDHGB6, RFC1, WASHC2A, SLCO3A1, MAD2L2, DICER1, AKAP1, R3HDM1, GFOD1, CANT1, CHCHD2, HSP90AA1, ETFRF1, RPS4Y2, FH, PLXNC1, SETMAR, SMPDL3A, TLR1, NIPSNAP1, SLC27A3, TMEM126B, COQ5, EXOSC1, CYTH3, MDH1, DEK, STAMBP, SLC38A6, TNC, ARHGAP10, SEMA4B, ZHX2, IL1R2, PGS1, MRPL45, FASTKD1, TAB2, CBR4, NDUFA9, ERRFI1, ANKRD12, BCAT2, TNPO2, SNW1, ATP5F1B, TARP, TADA1, GTF3C3, PTK2, CARD16, HIBADH, MRS2, TRMT10C, LPCAT2, RHOBTB3, IMPDH2, CDV3, RPL26, PPCS, VPS8, DDX47, CCDC51, EXOSC6, CS, RAC1, DYRK2, ZNF484, PAPSS2, CPT2, IFT74, FAM120A, UQCRB, BCAR3, LRCH3, TLN2, DFFB, CBR1, CBX3, CXCL2, BRMS1, STK32B, PCTP, SARS2, NDUFS4, COX5A, DPH5, SRBD1, APOOL, CDR2, POGK, THOC7, THBS1, ANO10, ATP5PB, NDUFA10, DBR1, CCNH, STARD7, DNPEP, BCL3, SAAL1, SDAD1, CRTC2, ZNF597, DENND1A, AKR7A3, DEDD2, GMIP, TMEM86B, LAT2, SHPK, GRSF1, PHF2, CDKN2D, CKS2, DAGLA, MRPS30, SERPINB7, IRS2, ZNF142, TINF2, ZSWIM8, ACP3, FAM156A, DPY19L4, OSGEPL1, SERPINB8, TP53BP1, PPIL3, MCTS1, ACADM, METAP1, HPSE, CTBS, ZNF32, SUCLG2, TMEM183A, DLL1, APEX1, PLEKHG2, IL27RA, VMO1, A2M, SOCS3, NIPSNAP2, METAP2, CLEC2D, MRPL15, HEG1, COX10, CHI3L2, SH3PXD2B, KL, GLRX2, UBR7, MTX2, RUNX1, NUDT16L1, NSMCE1, TBCA, TMEM203, SAP30BP, LYN, NBPF3, COXFA4, UQCC1, TOR1AIP1, EPB41L3, ANKMY2, WDR47, DDR1, KHSRP, JADE1, NPLOC4, SERPINB2, CLK2, MRPL18, RYR1, GK2, EXTL2, PRKD2, SETD3, LGALS2, DUSP1, ZNF296, SLC11A2, TP53INP2, UQCRC2, TMEM120A, ANXA4, NDRG2, UBL4A, PALB2, PCBD1, VNN1, IFNA8, SDHB, COX7B, ERAL1, PIM2, FKRP, SLC30A9, NDUFAB1, SLC2A5, NECTIN2, ITGB2, DIAPH1, ACOT7, MIEF1, MSH6, ARV1, ABCB9, POR, NTHL1, SPOCK2, HMGB3, ZNF684, MIF, SESTD1, UFSP2, HEATR6, KLHL35, AGFG1, TAX1BP3, LIG4, DHX16, FBXO4, THAP12, POLA2, ARHGAP32, UQCRHL, TIAM1, MTMR3, CYC1, NAA50, PPP6R3, PILRA, PDXP, ECI1, RBPMS2, FANCG, FLOT1, ZNF93, IL10RB, MTIF2, NDUFB5, CLIC5, AP3M2, DENND3, PDCD6IP, CREG1, RPA3, SET, KATNIP, NUP42, MAPKAPK5, CRIP1, EGR3, ARAP1, CTNNB1, EVL, DOCK1, RAB38, MTX3, DBT, PDE4DIP, ABHD10, ELP3, CALHM1, SFXN4, CLCN6, GTF2H1, TRIM3, TSLIG1, RABEPK, DUSP26, MRPL37, RABAC1, PLSCR1, MAP1LC3C, SCN3A, PCCB, SACS, LRRC58, RRP8, COG5, ZNF197, MDH2, TMEM51, MRPL30, APBB3, ITK, SLC9A8, MEGF9, TFE3, FASTK, SERBP1, CHD1L, CHPF2, DYRK4, ADPRS, ATP5F1A, PLD2, DNAJC14, CHD9, SLC43A2, PIEZO1, MRPS18B, TLR6, DECR1, ETS2, GPN1, SDHD, HACD3, RPL14, KIAA0586, ISCA2, NNT, SLFN11, MRPL1, FAF1

Column: mmc3.xlsx-Table_S2B-Unnamed_14
Caption: The resulting ME-to-condition correlation was then visualized as a heatmap (Figure 3B, summarized in **Tables S2**)  Table S2. 49 Modules Identified from WGCNA, Related to Figure 3
Genes (68): DDRGK1, DPYSL2, PPP1R16A, RASAL1, STAT6, TMX4, ATXN1, CD1B, UBL3, CD1C, NPEPPS, TACSTD2, CLEC4F, PLA2G4A, PARM1, SPN, ARPC2, PER2, CH25H, DRAM1, DTNA, VCL, HES6, FOXD2, CD300LF, RUFY4, SASH1, CDH2, MAPK9, CMTM8, IFNAR2, AGO1, GPT, RFXAP, KIAA0513, B3GNT2, SLC31A1, MOB3B, FZD1, PNKD, RHBDL3, CD1E, RAB7A, KCNK13, KIFC2, DMXL2, CREB5, PGD, TNIK, SLC37A3, TAPT1, INVS, MYO9B, TRIM36, RHBDF2, NRIP1, MTFMT, P3H2, CNOT10, MYL12A, IL1RAP, FAH, MC1R, AFG2B, REEP5, SLC7A7, CD1A, UROD

Column: mmc3.xlsx-Table_S2B-Unnamed_15
Caption: The resulting ME-to-condition correlation was then visualized as a heatmap (Figure 3B, summarized in **Tables S2**)  Table S2. 49 Modules Identified from WGCNA, Related to Figure 3
Genes (95): IL1R1, SOX8, SUCNR1, ZNF317, SYT17, PALLD, ISYNA1, MAP1A, GPR65, CARD9, CABIN1, CLIC2, RAB33A, CRH, LYZ, CD14, RTKN, WNT5B, MACF1, PITPNA, FOXQ1, ESPNL, DHRS11, DAP, TRIB2, BATF3, WDR33, IRF4, GOLGA8B, ATG7, UST, GALNT12, BLOC1S5, FOS, ARHGAP23, RAB40B, SNX8, GALNT18, NLRP12, ALDH5A1, INTS3, TTC9C, EXOC2, PELP1, AUH, BAP1, HPS1, CCL17, KIAA1671, KTN1, HARS2, ALOX5AP, SOCS1, CCDC6, GLS, TIGD5, NAGPA, MLKL, NOCT, RASSF7, DUSP6, GPD1L, PPP1R3B, WNT5A, DAAM1, ADAM15, CBR3, RAP1GAP, CCL26, S100A8, IL17RB, CYBB, CTNNAL1, MMP12, RAMP1, HEMK1, PPP1R14A, ALOX15, SULF2, PITRM1, ITPRIPL1, RPL28, ADAM28, C3AR1, RRP1B, TOR3A, MAOA, S100A9, HOMER2, C5AR1, EGLN3, DLST, GSE1, NMD3, RASL10A

Column: mmc3.xlsx-Table_S2B-Unnamed_16
Caption: The resulting ME-to-condition correlation was then visualized as a heatmap (Figure 3B, summarized in **Tables S2**)  Table S2. 49 Modules Identified from WGCNA, Related to Figure 3
Genes (62): SCARB2, ENOSF1, BOK, ARHGAP22, LARP4, PPARG, ATP6V0C, DHRS7B, IPO13, TBC1D2, BRI3, IREB2, SLC38A12, TCEAL9, IRAK1, ATP6AP1, MTX1, ADAM19, S100P, SCAMP3, LHFPL6, LMAN2L, FOLR3, JAKMIP2, AGRP, SNTB1, FLRT2, MICU1, APOE, FCMR, ANKRD33, RING1, SLC8B1, CYP27A1, PHACTR1, RNF185, NR1H3, SPNS1, PXYLP1, TBC1D7, ZNF438, FSCN1, CREB3L2, FAM89A, CLEC4A, GCHFR, PCOLCE2, PPFIBP1, MAPK13, UBE2M, KIAA0319L, DNASE2, STK10, CTSD, DENND2D, CCNG2, MAPK7, LAMP1, NPC1, MED23, APOC1, AKR1C3

Column: mmc3.xlsx-Table_S2B-Unnamed_17
Caption: The resulting ME-to-condition correlation was then visualized as a heatmap (Figure 3B, summarized in **Tables S2**)  Table S2. 49 Modules Identified from WGCNA, Related to Figure 3
Genes (51): ARF4, SLC33A1, TXNRD1, FICD, GFPT1, ANO8, CRY1, JAML, VWA5A, SEC61B, VEZT, GLA, AKAP11, PABPC1, TERF2, PSMC1, TMEM39A, NQO1, ZMYM3, PHLDA1, SDSL, B3GNT6, SPTLC2, TALDO1, DNAJC3, ZMIZ1, MFSD8, PGM3, PBX4, SMG7, OSGIN1, TLCD3A, TMEM158, LXN, NSFL1C, SLC10A7, ORMDL1, UTRN, CRADD, HSF2BP, SELENOS, PIR, TMEM131L, CBY1, KANK1, SYVN1, BRMS1L, CHUK, IDE, SPCS2, ZNF235

Column: mmc3.xlsx-Table_S2B-Unnamed_18
Caption: The resulting ME-to-condition correlation was then visualized as a heatmap (Figure 3B, summarized in **Tables S2**)  Table S2. 49 Modules Identified from WGCNA, Related to Figure 3
Genes (188): ATG2B, VWF, ALDH4A1, HIF1AN, SMAD2, SIGLEC9, CDC37, ICAM3, CDIPT, TBC1D5, ARSG, IGFLR1, DVL2, TRIM4, CDK20, PRDX1, TTC1, FAM168B, PSMD11, LETMD1, TOR1A, LPP, ANKRD39, GMCL1, PROCR, TAF1B, IER2, MKNK2, TRIM37, G6PD, R3HDM2, TRIM8, NUDT9, PHACTR2, LFNG, ZNF407, NANS, ST3GAL6, CBX5, CLCC1, RIOX2, IFT52, NCEH1, CDCA4, PDE1B, ARRDC5, USP4, SLC4A1AP, DSTN, PCED1A, GOSR2, NCAPD2, SHLD2, PPP1R3E, JAG1, ASPHD2, EPS15L1, KDSR, MIB2, CTSZ, ABHD3, POLR2J, SLC49A4, TM2D2, GSDMB, NDUFAF1, HMGN5, UGGT1, CTDSP2, ALG14, LCTL, CALCOCO2, AASDH, SGMS2, MYLIP, FOXN3, ALDOC, PSMC2, XPC, PSEN2, FGF18, UBXN1, ATG4A, PCYOX1, TMEM71, DDX1, LRRC28, EVI2B, ATG16L2, CNNM1, CDC42EP4, PLXNA3, EVI2A, ELOA, CPT1A, NRSN2, VPS11, LPCAT3, ALG13, SPAG7, XYLT2, SRP19, JADE2, AMT, NOL7, DPAGT1, ANKRD26, ABHD2, SNRNP200, P4HTM, ATP6V1E2, CD81, CRBN, FAM8A1, CLASP1, UPF2, ZDHHC5, MST1, FUBP1, MAGEL2, MAGOH, ANKRD13A, NOP10, FOXJ2, SLC35A2, FABP5, TSPAN13, STX16, DNAL1, ATP2A2, RNF7, MPO, SLC25A20, SELPLG, ST14, PDK4, PPP4R1, HSPA6, SNURF, PSMC3, TTC17, PHKA2, ZBTB20, ZNF395, YPEL3, ZNF415, KDM5B, RBBP8, ZNF263, BBS2, ASL, USP21, SERAC1, PSMB1, HSPA1L, BTBD7, PSMD14, PHTF1, DHRSX, PSMD7, CAPS, DAD1, SLC67A1, XRCC1, EIF3G, CERS6, HIGD1A, GDPD5, THAP11, ACTR8, RBM6, CCL7, CHRNB1, YPEL2, ETFDH, PMM2, EFEMP2, PIGM, PSMD6, CAPRIN2, ZNF207, ARRDC2, UPRT, PSMB6, RNASEH1, TMEM62, TYSND1, CEP43
